Paper: PMC6969427 (part 3 of 5)
Source: Rummagene, which extracts columns of genes from supplementary tables. Genes are given as human symbols even where the study used another organism, and not in the table's order.

Column: 10020_2019_135_MOESM3_ESM.xlsx-COPD-Unnamed_0
Caption: Disease-specific DEGs (i.e., 1907, 1770, and 18**3**)  Additional file 3. The list of all gene symbols in candidate disease-specific modules
Genes (398): CLEC14A, ADAM19, QRFPR, ZDHHC14, SOX13, RNF180, PNPLA7, NEO1, NT5DC2, ADAMTSL3, ADAMTS7, HIP1, GNAZ, RHEBL1, TGFB2, ALPL, COL4A4, GPM6A, FRY, FRAS1, FXYD4, ABLIM3, PLEKHG1, MEIS1, SEMA6A, PTPN21, EML1, XKR6, OLFML2A, FAM167A, AFAP1L1, ADGRL2, PHC2, TMEM108, EFCC1, RPS6KA2, RAG1, LRRTM4, NOTCH4, KCNK3, GIT1, HLX, PEG10, CTNNAL1, CRACDL, LRP4, GABRE, KIAA1549, CA5B, TLL1, OBSL1, CAVIN2, PCDH10, TIMP3, SDCBP2, GPR158, ELN, SCARF1, GALNT18, INPP1, RASIP1, CFLAR, ITGA10, LRATD1, PALM2AKAP2, TRO, HS3ST5, HID1, ZNF853, GABRB2, CD200, DAAM2, DCLK2, BCL9L, KALRN, VSNL1, PLCE1, SPTBN1, TBX3, CDO1, PRICKLE2, TMPRSS3, NEFL, FGF12, GAS2L1, ZNF718, ATOH8, RIMKLB, GIMAP6, CHCHD6, RXFP1, ARHGAP28, TIE1, SLCO1A2, CRYAB, RPP14, ELK4, TET1, ALS2CL, MDGA1, FOXO3, SPACA6, CCDC85A, PRPSAP1, CORO2B, ABHD17A, HIP1R, DKK2, MYO15B, ASPG, ZSCAN31, GSDMD, PCDHB4, DOCK9, BCR, TMOD3, RC3H1, DACH1, DAAM1, RADIL, FAM171A1, ARHGEF4, SSTR1, TMSB15A, TRIM45, BTBD3, KCNMB4, APOL6, RASL11B, LRRN3, ABTB3, NRG3, PAG1, RAVER2, BCAS3, PDZD2, NMT2, STIM2, TECPR1, EMCN, SERHL2, C10orf67, IL33, SGSM1, ZNF792, BRME1, CDH13, SEMA5A, TSPAN9, NYNRIN, HOXA2, CCDC116, CTNND2, EDA, TCEAL2, TNN, SEMA6C, CLDN5, SNRK, SYCP2L, RAPGEF5, ENTREP2, NDRG4, IHH, PTPRB, GPIHBP1, AVPR2, EXD3, INMT, MARCKSL1, ZBTB8A, MTURN, ZNF211, ITIH5, GDPD5, GPM6B, PXN, OSBPL5, LIFR, PRELP, SYT13, OBSCN, SRGAP1, KANK4, GPR161, LDB2, ZNF503, PDE1C, MAPK11, PCDH15, MAGED2, BTN3A1, ZNF135, TCF21, STARD9, SMAD7, SLC2A12, PPP1R8, CNTN6, SH3GL3, FLT1, FREM3, BACH2, POPDC1, COL4A1, CHST1, MAMDC2, NTN5, ADGRB3, MPPE1, PUDP, NKD1, LGR4, RNF213, ATP7B, KDR, THSD1, MDK, PRRG3, ITM2A, APP, ADARB2, TCAP, CITED4, NRCAM, FLT4, RYR2, PALD1, PRR5L, EGFL8, DSEL, QRICH2, IRS1, ADD1, ARSI, SPRY3, MARVELD2, DOK6, TAS1R1, NEB, MAPRE2, ZNF250, CSNK2A1, BMP6, SHANK3, TNXB, BTNL9, ANKRD50, NEURL1B, AR, PNMT, TNS2, PCDHB9, P2RY1, MYRF, TOX2, LRCH2, TMEM132A, NCALD, PRPF40B, AQP1, MAMLD1, DNM3, FZD2, NDRG2, PLLP, WDR97, HOXB5, PLXNB3, ERG, ROBO2, PGAP2, TRPC3, ALDH7A1, RAPGEF4, LIMK2, KLHL27, ZNF366, STARD3, CCNB3, NOX4, NRP1, PKP4, GDPD3, SEMA3E, CYS1, ZNF577, FBF1, MAPK4, ITGA6, SRGAP2B, GALNT14, CYP3A5, TTC28, KCTD3, TSPYL5, CBFA2T3, TMEM44, CCBE1, ITLN2, H2AC6, ARHGEF37, NTNG1, TRIM7, LYRM4, EDN1, MYCT1, SH3BP4, PILRB, TNS1, XKRX, SMG7, SYTL4, PFKFB3, RNF112, LYPD6, JCAD, MEX3A, PGM1, LIMS2, AJAP1, ANKRD20A1, TGFBR3, ECE1, NDEL1, OPHN1, NEDD9, CST6, CNN3, PLEKHF1, PCDHGA2, SH3RF2, RIMS1, KIAA1217, ADAMTS13, COL5A3, BEND7, EPHB4, TCEA2, RIMS3, C1orf115, MACO1, VANGL2, SEMA3B, CYP3A7, TMEM204, SPACA4, KIF26A, LMCD1, ANO1, IPPK, ADGRG6, SULT2B1, RASL10B, ASB9, WSCD1, TMEM240, AVIL, GRM8, STARD13, PGAP4, ST6GALNAC3, KIAA1614, AGER, MYZAP, SNPH, TTYH2, KL, C2orf72, ITGA3, MYH3, ARHGEF10, CTTNBP2NL, ADCY8, ZNF608, ZFYVE9, ENPP1, BFSP1, RASL12, NCKAP5, B3GALNT1, YPEL1, PPT2, COLEC10, IL11RA, ITPKA, MPP3, KLK1, CYP20A1, L1TD1, HSD17B3, EEPD1, LAMC3, ATXN3, KLHL23, HAPLN1, ABHD6, VSIG10

Column: 10020_2019_135_MOESM3_ESM.xlsx-COPD-Unnamed_1
Caption: Disease-specific DEGs (i.e., 1907, 1770, and 18**3**)  Additional file 3. The list of all gene symbols in candidate disease-specific modules
Genes (548): CXCL12, CDK11B, MAT2B, OR2A12, VSTM1, SDHC, RBMX, CD8B, ERAP1, RAB32, DNMT1, ISG15, MADCAM1, TARP, HPGDS, SHMT1, NPPB, PGAM4, CLTRN, FAM177B, UBXN2B, CCM2, ICOSLG, PLAAT5, CMTM1, PSIP1, CYP17A1, BIRC7, FAS, ACBD5, SV2A, OR5H1, COPZ2, PTK2, TXNDC2, SV2B, EOGT, SALL3, RABEPK, CENPW, MFSD2A, ATF3, STEAP1, EGLN3, ARVCF, COL10A1, ZNF319, INSL3, C3orf80, SGSM2, GALC, RAB18, ZC2HC1A, FGF2, PAPPA, ATP5MGL, FCRL2, CHPF, CCDC141, FASN, PTK2B, LRRN2, C2CD4A, NIPSNAP3B, ARID5A, ZNF714, BORCS5, IQGAP3, ITGA2, NQO1, FLYWCH2, WBP11, GGN, H2BC15, GDF6, SLC43A2, ATF6B, ANO8, ACP7, COX20, H3C7, MCTP1, SMCHD1, MOG, SLC25A45, RET, DEFB4A, RNASET2, MED29, HOXC9, TOMM20L, SNRPC, PCP4, RARA, ADGRE3, ANXA2, FBXO31, C5orf58, MDM2, PRB1, RNASE13, ZC3H7B, EPHA8, C17orf67, IRAK2, BEST3, POLR1C, CENPK, KLHL36, GREM1, APBB2, HIF1A, SNAP25, TK2, ELANE, BOLA3, KRTAP10-9, CRIM1, SMC4, KDM8, TLE1, CRLF1, CDX1, HILPDA, NCBP2, TUBB3, CERCAM, MITF, VPREB3, E2F2, FBN1, AGTR2, RECQL, OR11A1, WDR93, FKBP1A, UCHL1, TRAF7, CR1, CHI3L2, ANKRD33, FGF3, OTOF, FADS2, STAG2, WFIKKN2, ASB10, EPHX3, FBXL19, BPNT1, GUCY1A1, CBX7, PTGDR2, CD2AP, PTH2, PRSS2, TLK2, SPRR2F, HOXC8, NACC2, TSKU, CCNYL1, USP17L2, KRTAP10-10, CYP1A2, UBAP1, CXCL17, FGA, C20orf144, CDKN2A, LRRC39, CA3, PHACTR1, SERPINA3, ASIC4, HRH3, KRTAP4-8, THAP5, FTHL17, EIF4G3, G0S2, ODF2L, CRYBA2, LRP2, GAS2, CBS, FGG, GREB1, ASGR2, DEFB132, PLIN2, PABPC3, TSPAN11, CNFN, NCOR1, SLC10A2, KCNMB1, CD70, LHX9, ALG1, INSIG1, RDH10, FBXO17, HBD, PCK2, PTX3, YY2, PIAS4, ZNF738, GRIN2D, SURF4, KGD4, CKLF, CYLD, PLAU, TWSG1, PEDS1, OR52K2, ZNF493, MAG, SOX18, SFTPA2, ALPG, CST5, IL5, LAIR2, MTHFD1L, MSMO1, LANCL3, TSPEAR, TNFAIP8, SMR3A, NKAIN4, ST13, SPP1, GIPR, TLR4, IFITM1, ABCD3, IL1RN, CIDEC, SPACA5, ARL4A, LRRC14, BHLHE22, RHNO1, KRTAP10-12, TRIM54, ZNF729, DDX6, NDUFA6, NCAPH2, UBR3, P2RX1, CLN8, TRAF3, MERTK, NHLH2, GOLIM4, CEMIP, QKI, TSPAN10, SLC7A8, C11orf87, TSPO2, ZBTB49, ARFRP1, PLEKHG6, SLC6A8, RUNX1, CBLN4, CHN2, TRPC6, SQLE, NFE2, RPN2, SF3B2, AKR1C4, QPRT, TMEM201, GIGYF2, SORCS2, AIF1L, ANKRD36, NUP58, ALOX15B, STC2, KDELR2, LRG1, RNF2, CA1, SETD3, IFIT2, ZNF732, H3C12, CEACAM4, BCL10, BBC3, FGF7, CARD14, ANP32A, SMARCA5, ATMIN, MICB, NMB, ATG4C, SPINK5, SPRR3, TLCD1, GNG2, A1BG, PLEKHA8, KCNJ2, ZNF85, TRIM66, ARHGAP42, DEPP1, RNF166, DPH3, CISH, NKX2-3, HS3ST4, WFDC3, CENPP, HMGCS1, GOLGA6C, APOH, ZNF737, PIGL, PANX2, CINP, VASN, HTR2B, RAB3IL1, H3C4, CYP1B1, CEACAM20, ZNF680, DNASE1L3, CLDN19, SUFU, SYNGR1, BCL2L11, IMPACT, TNP2, EMX1, MESP1, ADAM9, CXorf49B, HABP2, RBPJL, FRS3, IGSF1, XAGE1A, CD14, GLIS2, ACBD7, AMER3, RTBDN, COLEC11, TPSD1, GABRB1, SPTY2D1, PCMTD1, GPR45, MPP7, TMEM82, PPP1R2, SMARCA2, PRKDC, LRATD2, INHBA, DAGLA, OR52E4, CRACR2B, TMED7-TICAM2, CLEC4G, ALAS2, ARG1, KANK3, ZNF708, SLC17A7, VWA7, FGL2, ZNF692, MAMSTR, DRICH1, TMEM130, MAGOH, UCN3, ARMH3, PDE9A, SAMD11, HCRTR1, PZP, TRIM58, LMAN1L, ICMT, MPLKIP, MMP1, FAM178B, COMP, UBAP2L, HNRNPCL1, CRHR1, ANKRD12, SET, TBX10, CSF3R, FTMT, MUC4, CALML3, GALNT3, RASAL1, CYTL1, LIPC, PAEP, CHST8, WNT2, TMEM129, COX6A2, CALCR, OR4C6, RPL21, FCMR, HBM, IDI1, GFRA3, FADS1, STARD4, SRP19, CXCL5, PPP1R1C, MPO, AKNAD1, RNASE2, FSCN3, SYNGR3, TAAR5, PRAME, CSF1, MACROD2, BEAN1, BTN2A1, KRTAP12-2, TNR, YTHDF1, TXNL4A, TRIM23, TCF7L2, ZNF99, SLC16A10, AWAT2, PRR13, DTNA, RIPOR3, C9orf153, SLC35A3, HBQ1, SLC4A1, ZNF675, NDST2, MPRIP, LDHAL6A, S100P, PEG3, PPARGC1B, CHRDL2, CYP1A1, ALDH3A1, BCAT1, ZNF2, TMEM255B, H3C11, CCDC68, FRZB, ANKRD30BL, CLEC4D, CAND1, ASB16, KIF26B, HIC2, CAPZA2, GABRG2, TRUB1, CNIH1, SLCO4C1, RIMBP2, TM7SF2, MAN2A1, BCLAF3, DHFR, CTSW, IGDCC4, IL13RA2, MMP12, ATXN7L2, PVALB, TRIM10, GYPA, SNRPE, TMEM176A, PARP4, SECTM1, LILRA1, HSBP1L1, TPM3, OR2H1, TGFA, SDCCAG8, S100Z, SMURF1, H3C10, EDA2R, RNF113B, SH3TC1, PATE3, HOXC6, FAM133B, RUFY4, SUGT1, PTCHD4, FNDC9, PRRC2B, HIGD1A, SPTLC3, MT3, CDCA7, DUT, PPAN-P2RY11, AEN, KRTAP5-2, CTBS, MRI1, SLCO3A1, NBPF3, BCL7B, TNFSF9, SEMA6B, OR51F1, ZNG1E, CBX3, CRNKL1, SCAMP5, HPN, SMC5, NECAB1, C18orf32

Column: 10020_2019_135_MOESM3_ESM.xlsx-COPD-Unnamed_2
Caption: Disease-specific DEGs (i.e., 1907, 1770, and 18**3**)  Additional file 3. The list of all gene symbols in candidate disease-specific modules
Genes (378): CCSAP, STXBP2, ADTRP, CYBB, SLC7A7, PTAFR, MS4A4A, HVCN1, KMO, CLEC7A, NCEH1, PDGFC, SLITRK4, VRK2, M1AP, LST1, PARP11, DDO, TM6SF1, CTSS, AQP9, DCSTAMP, NOD2, PACC1, FLVCR1, FABP4, OPN3, TPP1, VAV1, CD37, CYP27A1, DPYS, HCST, KLHL6, LILRA2, SIRPB1, IRF8, GPR137B, FGR, FCGR2A, ITGB2, C1orf162, ARHGAP30, NUS1, NCF1, SLC38A6, TM4SF19, GATD3, LSP1, LY86, CD300LF, ALOX5AP, SEH1L, LAD1, LIMK1, MNDA, HSD17B14, CD74, NEK6, TMEM170B, CARD9, MR1, ALOX5, ACOT4, APOC1, CCNE1, SYNJ2, CAPG, SHKBP1, CD300C, FPGT, VNN1, SLC31A1, DNAJC5B, PYCARD, ARRDC4, SIGLEC5, SNX10, LAMP2, SLC25A19, PIK3AP1, SLC38A12, ATP6V0D2, GM2A, GPR34, SOAT1, ICOS, RNFT1, SLC6A6, PTPN6, NLRC4, SLC47A1, NCF2, H2BC18, CTSD, TREML1, SLC16A6, SLC36A4, ARHGEF10L, CYBA, KLRC3, RNF13, GPNMB, FABP5, MOSPD1, LAPTM5, TMEM236, CD58, IL37, ADCY7, SLC6A12, CD53, SERPIND1, LY6E, FERMT3, DOCK8, HNMT, C1QA, FAR2, EIF4EBP1, MCOLN1, CD33, GPR65, SPOCD1, SCTR, PARVG, RAB42, APOBEC3F, CLEC5A, TREM2, MINAR1, BLM, LILRB1, ASPNAT, OSBPL1A, APOC4, CXCL16, PNPLA3, HSD3B7, SIGLEC1, CSF2RA, ZMYND15, CATSPER1, PTPN22, HMOX1, ACOT1, SLC22A15, S100B, PNPLA6, CD163L1, CMTM7, ITGAM, TNIP3, CSTA, LAIR1, DOCK2, OGFRL1, MUSK, MTHFD2, FFAR4, CCDC88A, CAPZA1, SESN2, EXOSC5, ADORA3, TSPAN32, FCHO1, DCPH1, LRRC25, ABHD15, ABHD5, LPXN, RBP4, SERPINA2, PDE1B, LACTB2, CPVL, FABP3, OLR1, SPI1, SMCO4, PGD, BID, PYDC1, LGALS9, AIFM3, TTC39B, GLIPR2, RNASE6, GCHFR, TMEM144, IL17RA, PRXL2A, GGTA1, USP6, CARD16, MYO1A, SH2B2, CD164, MS4A7, C1QB, SYK, MRC1, CHI3L1, BHLHE41, TBXAS1, MUC2, KCNA3, MYBPC3, GMFB, PCSK9, CEP15, TRIM14, NPL, FIG4, TAC4, COL8A2, MOB1A, SLCO2B1, ARHGAP22, ARSB, LIPA, PLBD1, SNX8, MILR1, HK2, SLC2A9, ALAS1, HAVCR2, CDCP1, TMED5, BCL2A1, APIP, TEX14, KRT27, HCAR3, GPD1, HK3, MOGAT1, C1GALT1, CLEC12A, CLEC12B, ZNF365, HLA-DQA2, GAS2L3, GJB1, ADAMTSL4, NLN, PDE3B, SASH3, MSANTD3-TMEFF1, RETN, SDSL, CFTR, TMEM38B, VMA21, GNGT2, CD68, PPM1N, RNLS, NICOL1, SLC11A1, CIITA, SIRPD, CAPN12, IDH1, CTSC, ITGAL, S100A11, FBP1, C1QC, GPAM, MGST1, CD163, PADI2, PPARG, ASGR1, WDFY4, KCNAB2, TLR2, SERPINA1, ST3GAL6, OAS1, FBXO41, BST1, HKDC1, MCUB, APOC2, CRTAM, PRSS21, COQ8A, ALK, APOE, CERS6, DOK2, SCN1A, TMEM86A, FUCA1, HES2, PRAM1, MFSD12, SCIMP, HTRA4, NRIP3, FCER1G, G6PD, SLC37A2, TIPE2, FUOM, FAM89A, SFN, NCF4, UPP1, IL1A, ADGRF1, SIGLEC7, DESI1, PHLDA3, MAN2B1, AGPS, SRMS, EVI2B, MSR1, MOSPD2, ITGAE, BTK, CHST11, RAC2, SIGLEC11, SUSD1, MARCHF1, GK, MPDU1, PTCRA, HCAR2, LY96, PLCB2, SNAI3, HFE, DOK3, ELF5, CLEC4A, HOXD1, PLA2G15, ITGAX, KYNU, TLR8, CEBPE, AGRP, RENBP, AHRR, RRAGD, APOBEC3C, TFEC, TCHH, LILRA6, HCK, LACTB, INPP5F, FCRLB, SLC15A3, SIGLEC9, APOBR, IGSF6, CLIP4, DNASE2B, CD1A, PLAUR, PNKD, MAGT1, ABCC3, PRKACB, ADA2, SP140, USP49, CD1B, PTPN2, KCNE3

Column: 10020_2019_135_MOESM3_ESM.xlsx-COPD-Unnamed_3
Caption: Disease-specific DEGs (i.e., 1907, 1770, and 18**3**)  Additional file 3. The list of all gene symbols in candidate disease-specific modules
Genes (45): H2BW2, MGP, MATN2, CFH, ANGPTL1, ADAMTS3, NOVA1, DBN1, DPYSL3, PLAC9, CADM3, SMO, PRTFDC1, CFHR3, FSTL1, HR, ISM1, COL12A1, ANTXR1, ZFPM2, FAT4, SCARA3, FOXL1, COL6A2, CAPN6, TSPAN5, KIF7, FAT1, SSPN, LAMA2, HMCN1, FKBP10, ECM2, ARMH4, HS3ST3A1, BCHE, FBLN1, SYNDIG1, PCDHB14, ASPN, MYOZ3, NAP1L3, IGFBP6, PABPC4L, LTBP1

Column: 10020_2019_135_MOESM3_ESM.xlsx-COPD-List_Of_Gene_Symbols_in_18_COPD_Modules
Caption: Disease-specific DEGs (i.e., 1907, 1770, and 18**3**)  Additional file 3. The list of all gene symbols in candidate disease-specific modules
Genes (8): OR52E8, GPR179, ACKR5, MAGEB6, LRRC2, PPP6R1, BICC1, KRT79

Column: 10020_2019_135_MOESM3_ESM.xlsx-COPD-Unnamed_5
Caption: Disease-specific DEGs (i.e., 1907, 1770, and 18**3**)  Additional file 3. The list of all gene symbols in candidate disease-specific modules
Genes (55): ARMCX6, ZNF511, ZNF397, MCTS1, TNFRSF25, ZNF563, ANKRD27, GNRH1, C2orf68, DENR, L3MBTL1, ETFBKMT, NAPEPLD, CIRBP, CEP68, EBPL, GPR180, BCOR, ZNF865, GDAP1, MZT2A, RTL10, GALM, MTAP, PTGR3, LOC728743, ZNF671, ZNF540, CUZD1, ZFP30, SOX12, CA5A, ZNF572, DBF4B, ZFP14, ZNF436, ATP7A, ZNF30, ZNF502, BTBD8, PTCH1, PDP2, COX11, ZBED8, MTG1, KBTBD3, HDAC7, PHACTR4, ZNF564, TRAIP, TMEM79, CRIP3, PTPRF, RCL1, THAP3

Column: 10020_2019_135_MOESM3_ESM.xlsx-COPD-Unnamed_6
Caption: Disease-specific DEGs (i.e., 1907, 1770, and 18**3**)  Additional file 3. The list of all gene symbols in candidate disease-specific modules
Genes (80): PPIF, SIGLEC15, NABP1, CHIT1, SIRPG, DEF6, FOLR2, NFKBIE, E2F3, DENND1C, P2RY6, KCNJ5, GPR132, RUBCNL, FCGR2C, PIK3R5, MAP3K7CL, KLHDC7B, ZDHHC18, KCNN4, LILRB3, TLE4, SPNS3, F13A1, NFAM1, TTYH3, LTB, BLNK, AOAH, FCGR2B, PTPRC, LILRB5, APBB1IP, CTSZ, HAMP, PLEK, MPEG1, CD48, QPCT, ADGRE2, SLC17A9, MMP9, SEC24A, SDS, FYB1, CD300A, LILRB4, RELT, CYTH4, CCR1, C1QTNF4, ARHGAP15, SOD2, ATP8B4, ZNF267, CCL13, WIPF1, CCDC88B, SLC1A3, RGL4, GPR84, TNFSF13B, ICAM3, CCL8, BIN2, DHRS9, CHRNA1, CYTIP, ARHGAP9, CD209, TRPM2, TMEM121B, PDE6G, PLA2G7, LILRA4, TLR1, STAP1, SAMD4A, AGAP2, MYO1F

Column: 10020_2019_135_MOESM3_ESM.xlsx-COPD-Unnamed_7
Caption: Disease-specific DEGs (i.e., 1907, 1770, and 18**3**)  Additional file 3. The list of all gene symbols in candidate disease-specific modules
Genes (20): LY9, PDK1, EAF2, CXCR5, TNRC18, ZBP1, FCRL1, CCR10, MZB1, NXPE4, PPIH, PNOC, JSRP1, PIM2, CCL11, HGF, SLC2A5, RAPH1, FCRL5, IGLL1

Column: 10020_2019_135_MOESM3_ESM.xlsx-COPD-Unnamed_8
Caption: Disease-specific DEGs (i.e., 1907, 1770, and 18**3**)  Additional file 3. The list of all gene symbols in candidate disease-specific modules
Genes (20): LENG9, EXOG, ANXA6, TAF15, PBX2, TRMT2B, TAF5L, AGAP1, MPHOSPH8, NUTM2A, DNAJC7, ARHGEF25, PRPS1, CYTH1, CCDC71, EMD, CHMP4B, AP1S1, SLC39A7, DLST

Column: 10020_2019_135_MOESM3_ESM.xlsx-COPD-Unnamed_9
Caption: Disease-specific DEGs (i.e., 1907, 1770, and 18**3**)  Additional file 3. The list of all gene symbols in candidate disease-specific modules
Genes (19): MAP3K8, TCIM, JMJD6, CXCL8, CD69, CCL3, CXCL3, VMP1, NFKBID, IL1B, IER3, SLC2A14, STK17B, SLC2A3, NNMT, OSM, CCL3L3, NR4A1, SLC25A25

Column: 10020_2019_135_MOESM3_ESM.xlsx-COPD-Unnamed_10
Caption: Disease-specific DEGs (i.e., 1907, 1770, and 18**3**)  Additional file 3. The list of all gene symbols in candidate disease-specific modules
Genes (33): SRGN, S100A8, CYRIA, S100A12, LILRB2, MXD1, APOBEC3A, RIPOR2, CDA, GLT1D1, LILRA5, PROK2, SAMSN1, CCR3, SELL, S100A9, FFAR2, VNN2, FPR1, TNFRSF10C, TMEM154, NLRP12, NAMPT, DGAT2, ADGRG3, MMP25, CXCR2, CMTM2, FCN1, TREML2, CFP, C19orf38, CLC

Column: 10020_2019_135_MOESM3_ESM.xlsx-COPD-Unnamed_11
Caption: Disease-specific DEGs (i.e., 1907, 1770, and 18**3**)  Additional file 3. The list of all gene symbols in candidate disease-specific modules
Genes (148): PFKL, KRTAP1-3, CEL, DAPL1, CD79A, SIAE, PLEKHG5, MEX3D, MUC6, C20orf204, STPG3, KLF1, NOTCH1, VWCE, IQSEC3, ATG4B, PFDN6, ZNF771, AMN, NIP7, PPP1R14A, CCT8L2, TUBA3D, MT-ND3, KCTD19, PRB3, FAM222B, HAND1, IQSEC2, PCDHGA7, OR10H2, REXO1, ZNF843, CHST13, DERL3, CDH22, CD22, CCL24, ADAM11, YJEFN3, CYGB, ARHGAP33, PRAC2, OXT, HS3ST2, TUSC1, ZFP36L1, EVX1, TMEM151A, SPSB4, SHISA7, HIF3A, ACBD4, MXD4, FOXB1, CREB3L1, HDGF, GPAT2, BPIFB2, KCP, PNPO, DPEP3, TSLIG2, OSCAR, SYNE1, MYH14, SUSD4, HOXA9, LCE1D, UTF1, KCNQ2, NLRC3, LCE1C, HOXA10, KRT85, TMEM145, CCDC78, KCNC3, HLA-A, MAST1, CA6, CARMIL2, CCDC177, LCE1A, AGBL3, TOR2A, HSPB9, KRTAP5-11, KRTAP5-4, NYX, CTRB2, PROP1, CD72, GPR119, LRRC26, PCSK1N, LYNX1, C2CD4C, NKX1-2, ZNF329, PPDPF, LFNG, NKAPL, PRKAG3, A4GALT, KRTAP2-4, CD4, MMP17, PHOSPHO1, KIRREL2, FBRSL1, HBZ, TMEM238, CFAP107, DOCK3, ELFN1, ACTL6B, S100A5, LHX3, ZNF205, RBAK-RBAKDN, HMG20B, DUSP8, EN2, TMIGD2, DUSP15, KRT81, SFXN5, PNMA5, CT47A11, GPSM1, C21orf58, CASKIN1, COL11A2, WDTC1, FAM131C, NPB, PITX3, WASHC2C, RHBDL1, SSX2, ADAMTSL5, CERS3, TBC1D3, C3AR1, SYNGR4, HMGA2, LRP3

Column: 10020_2019_135_MOESM3_ESM.xlsx-COPD-Unnamed_12
Caption: Disease-specific DEGs (i.e., 1907, 1770, and 18**3**)  Additional file 3. The list of all gene symbols in candidate disease-specific modules
Genes (122): COBL, MRPL2, GRAMD2A, YIF1B, CACNG4, SESTD1, CYP4Z1, EPB41L5, UNC13B, C1orf116, MORN4, WNT7B, OTULINL, PPL, TPD52, LRP5, ATP1A4, ENDOV, LAMA3, LIPH, PKDCC, EXPH5, KIAA0408, FXYD3, LRRC31, SPRED2, C19orf33, CXADR, GPRC5A, SCD5, ZDHHC23, KDF1, AJUBA, REPS2, SLITRK2, ABCA1, GRIA1, AGBL5, IRX1, PPP1R9A, ESRP1, LAMC2, CUL3, SCEL, NXN, ANKRD29, IL17RE, ST6GALNAC5, JPH1, VSIG2, KHDRBS3, FRMD3, CADM1, ERBB3, CAV2, LMO7, DMTN, WNT7A, NOS1AP, CELF4, LRRC1, BNIPL, PRKG2, LRRN4, CAV1, DDR1, ARHGAP44, SOSTDC1, ARHGEF18, KLC3, EFR3B, TINCR, CHST10, RAB17, TMEM139, EMP2, SCNN1B, CLDN18, IRX2, TUFT1, TNNC1, KIAA1328, CD55, DPP6, NEDD4L, SERTM1, TACSTD2, ANXA3, RGS9BP, MS4A15, ESS2, CLIC5, SLC16A12, PCYOX1, DAPK2, ZNF425, SLC1A1, WFS1, SLC15A2, BAIAP2, ETV5, ATP13A4, ARHGEF26, CGN, FZD8, RIPK4, TSPAN13, SDR42E1, EVA1A, SH3GL2, MYO5B, CDC42BPG, SPTAN1, ENTREP1, P4HA2, SLC5A1, GPRIN2, ROR1, AP1S3, SEC14L4, RS1, VEGFA

Column: 10020_2019_135_MOESM3_ESM.xlsx-COPD-Unnamed_13
Caption: Disease-specific DEGs (i.e., 1907, 1770, and 18**3**)  Additional file 3. The list of all gene symbols in candidate disease-specific modules
Genes (187): STX16, CPT1A, FMR1, PKD1, ZNF587, SMAP1, PMS1, ARHGEF28, CNST, DNPEP, PAWR, COG4, PHACTR2, DTL, TCF7L1, UGGT1, ABL2, HNRNPA2B1, RGS7BP, H4C3, PLCB1, FRYL, LAMA4, BRWD1, NUMB, RAPGEF2, ZHX3, CCDC122, MAP3K4, FAM161B, AXIN2, PM20D2, PDGFA, TMEM150C, HERC2, PRPF38B, GOLGA6L10, VAPB, ABLIM1, ERCC6L2, TPCN1, SP9, ORC2, ACIN1, RNMT, ZNF132, XAF1, MRE11, CDKL1, MIPOL1, NUAK1, AFF3, ATF7IP, BIVM, HOXA6, DLG1, HSP90AA1, TAOK1, EIF3C, MTCL3, CDKN1B, TINAGL1, PKN2, FOXP1, OFD1, IKBKB, C1orf35, RABGAP1, TRIB2, RC3H2, GAPVD1, ABI3BP, MXI1, QNG1, UTRN, LRRC37A2, SLC35E2B, CENPC, ALG11, ARHGAP29, SYNE2, PLA2R1, AFDN, PDE4DIP, BRD3, MAU2, DDX55, ZEB1, MTG2, ZNF280D, ADARB1, GEMIN5, SETD6, PPFIBP1, MAN1A2, HIVEP3, RNPC3, ABCC10, AFF1, FAM135A, RHOJ, MIA3, SEPTIN7, F2R, KIF13B, PDE8B, NCKAP5L, SRRT, WWC1, ITSN2, NPHP3, RORA, GOLGB1, MBNL3, HECTD3, RAB12, CEP85L, DNAAF10, FBXO11, NFIA, TENM2, ZNF696, RAB11FIP1, RCAN3, SPATA13, CDK13, GAK, AKAP11, EHBP1, PTTG1IP, MBTD1, DLGAP4, TCAF1, HUWE1, SUSD2, TRIM4, NCAPD2, WDR48, MYOF, VPS13A, RCC1, FBXO27, ABI2, NFIX, CLIP2, ANKRD11, ATP8B2, NBPF10, H1-4, SIMC1, BCLAF1, RRBP1, OSBPL2, ACAD11, TM7SF3, ING5, H1-3, H4C5, RBFOX2, TUBD1, LRRC37A3, WWP2, CHD6, PLEKHM1, ZNF322, GPATCH1, PDE7A, ZNF660, STIL, ZNF480, PTPN14, DMTF1, ZNF641, ZKSCAN1, UBE3B, PIBF1, ZGRF1, ARCN1, ZSCAN30, AAK1, MPDZ, NEK1, TGFBR2, SLC2A10, ZFC3H1, COL27A1, CYB561

Column: 10020_2019_135_MOESM3_ESM.xlsx-COPD-Unnamed_14
Caption: Disease-specific DEGs (i.e., 1907, 1770, and 18**3**)  Additional file 3. The list of all gene symbols in candidate disease-specific modules
Genes (9): CPNE1, SPATA21, NEURL1, LCE1E, MAB21L2, LRRD1, PRSS36, MYMK, SHISA5

Column: 10020_2019_135_MOESM3_ESM.xlsx-COPD-Unnamed_15
Caption: Disease-specific DEGs (i.e., 1907, 1770, and 18**3**)  Additional file 3. The list of all gene symbols in candidate disease-specific modules
Genes (76): IGSF10, HEPH, DIPK2B, ABCA8, COL21A1, PRDM6, CCL14, PLEKHH2, GTF2IRD2, TMEM237, GPC3, PENK, DENND2A, GRIN2A, ARHGAP20, MICAL3, F10, AFAP1, ARHGAP21, SCN7A, DIP2C, AFAP1L2, COL4A5, GAS1, VLDLR, EDNRA, PCDHB5, HOXB3, PCDHB10, ANGPTL5, PRSS35, RAB23, RAB9B, FMO2, LRRC66, PXDNL, PKD2, SCN2B, NFIB, CAP2, CPED1, FOXO1, C1QTNF7, MSRB3, IQCJ-SCHIP1, PCDHB15, GPRASP1, TSPAN2, CDH23, FBXL7, ASXL3, DPT, FHL1, TMEM200B, GHR, TMOD1, VGLL4, AHNAK2, HMGCLL1, GARNL3, RERG, PGR, SYNPO2L, MAOB, CSGALNACT1, ZNF521, SH3BGRL2, FOLH1, ENPP2, IL6ST, GNAI1, SGCD, NFASC, TMEM47, PALMD, SON

Column: 10020_2019_135_MOESM3_ESM.xlsx-COPD-Unnamed_16
Caption: Disease-specific DEGs (i.e., 1907, 1770, and 18**3**)  Additional file 3. The list of all gene symbols in candidate disease-specific modules
Genes (848): TRIM2, PLEKHG7, PPFIA4, BMP7, STOML3, RPGR, C1QTNF8, GREM2, ZBBX, HEY2, CCDC17, SMIM5, DZIP3, HTR2A, FOXA2, KCNMB2, LMTK3, HCN4, ZFAND5, GOLM1, NGEF, RSPH1, PLPPR3, SLC44A4, ZNF474, DNAH11, EZR, TMEM212, MCF2L, CCDC74B, FHAD1, THNSL2, LNP1, CETN2, PIERCE1, LRRC43, FBXL2, PPARGC1A, CHST9, TSGA10, CFAP144, ERICH5, WDPCP, KRT5, FN1, CFAP119, HHLA2, SOX6, ARMC3, TMEM67, NET1, OVOL2, ACSBG1, GPR39, DNAAF19, EPS8L1, ANKRD54, TMEM121, ARSD, DMKN, LRTOMT, AKAP14, CFAP157, KRT4, JADE1, PLG, C1orf87, ABCC6, CYP4F12, XK, FLYWCH1, ZFP64, RAB36, KRT8, RFX3, RAB3IP, CDH16, PTPN3, ZNF644, SCGB2A1, METTL27, FBXW9, ANXA13, SAXO2, SOX9, CFAP251, AHR, SPOCK3, WDR54, SPATA33, C22orf23, CRISPLD1, DNAH5, TPPP, DNAH12, BCO2, KIF21A, TSPAN1, PLP1, ODAD3, KRT19, CWH43, TTC16, BCAS1, RSPH4A, IQCH, TSPOAP1, CYP4X1, MB, C1QTNF2, VAT1L, ECT2L, SLC12A2, CCDC7, E2F5, TMEM232, SOWAHA, RNF207, SPEF1, KRT13, FAM47E, SPAG17, ZMYND12, PTPRT, NBEA, IRF6, TRNP1, GAS2L2, NRK, SLITRK6, DCDC2, EPHX2, CCNO, MAT1A, ROPN1L, INTU, SPAG16, MLF1, CLDN8, ST6GALNAC2, ARHGEF35, EVA1C, NUP62CL, HMSD, PRSS50, CFAP184, C7orf57, RFWD3, CCDC181, CLBA1, FAM107B, MROH7, ANO4, FAM229B, RASEF, CCDC157, DRC3, SPATS1, ADGRB2, TMEM52, REEP1, NME5, CRISP2, FOXA1, PGC, LRRC23, LXN, CFAP210, EFHB, ZDHHC1, DRC1, ERICH3, SLC52A3, KIF24, LCA5L, MYH11, ZFR2, CYP2A13, TEKT2, ZNF10, THOC3, MINDY4, DLK2, SLAIN1, SUN1, SRL, CABCOCO1, RSPH10B, TIAM2, CD164L2, TRIM50, FYB2, RORC, CMYA5, LRRC49, CCDC88C, B4GALNT4, NCAM1, SHANK2, LRRC71, CC2D2A, FHOD3, FANK1, WNK2, PCDH20, SYNPO2, LAYN, CIT, CCDC34, NPHP1, H1-2, IFT81, FAM131A, GRHL2, FBXO36, WDR38, DDAH1, INSR, ULK4, FAM184A, C12orf60, PLEKHA5, CROCC, IFT57, NTS, DPCD, ROPN1, FGF14, EPPK1, CLEC19A, ENPP5, KRT18, PRR18, FNDC11, GJB7, TSPAN6, DNAI4, KLK13, GGT6, KIAA1671, PRRT3, BBOF1, ABCA13, SYTL3, ACTA1, SORBS2, LRRC56, PRUNE2, MAGIX, HOATZ, ABCA4, CSH1, SHCBP1, CATSPERB, MAPK10, CFAP206, DOC2A, TMEM190, DCDC2B, ACCS, TPPP3, LDLRAD4, MS4A8, DYNC2H1, HS3ST3B1, UNCX, ARHGAP39, TMEM120B, DNAI1, PCYT1B, MAP6, C11orf16, LRRC34, SYBU, ITGB4, ANKK1, EFCAB10, ADGB, ITGA8, KLHL32, LGSN, DRC12, OXTR, C11orf52, SDC4, MAP9, KIF19, GRAMD2B, DNAH2, CLXN, ANK3, PHEX, CCDC81, ZNF497, CLDN3, CIMIP6, DLL1, MFSD6L, CACNG6, ZDHHC11, USP43, VSIG8, CFAP47, KLHL35, TOB2, PLCH1, SPAG8, CYP4F8, SORBS1, PITX1, CCDC60, DYNLT4, CHST6, PTPRU, HTR4, RAB6B, PPP1R12B, NMNAT2, CFAP58, CCNA1, NWD1, RPGRIP1L, AGR2, CFAP91, MUC16, CFAP65, KCNJ3, CFAP92, CDHR4, PPP1R36, NTN1, DNAH10, SLC22A4, VWA3A, PRIMA1, TEKT3, PRMT8, MEIG1, PLA2G5, KLHL13, FGF18, TMEM231, ZMYND10, SPATA4, TEX26, KIF9, STOX1, FLNB, SCGB1A1, FNDC1, TSPAN8, NRG1, DACH2, CCDC110, USP27X, LRGUK, TCTN2, SPEF2, LRRC9, MORN5, CATSPERD, CCDC40, GPR162, RIBC1, CHRNA10, NEK10, MKX, MATN4, SPMIP6, SRD5A2, KCNRG, MARCHF10, ODAD2, ZNRF3, PACRG, RABL2A, TMC4, CDS1, CFAP410, SPAG6, HNF1A, PDLIM3, TTLL10, IGF2, CFAP54, BTC, EFCAB12, DRC2, TNNI3, RBM20, PLCB4, TUSC3, DAW1, SLC27A2, RSPH14, STRBP, SIX1, AKR1B10, CFAP73, AK7, DNAH9, CLEC18B, DNAJB13, CEP41, AK4, CNGA4, CCDC8, DST, MOK, SERPINI2, URB1, CCDC146, GJB4, RP1, CCDC190, VAPA, C2orf81, RIBC2, ALDH1L1, NRG4, OCA2, CLU, FOXP2, SLC4A4, SERTAD4, GLB1L2, ENKUR, CFAP52, KIF6, MORN2, CEP83, NHLRC4, C22orf15, LONRF2, DRC5, CFAP263, TMEM65, CCDC24, PLXNB1, CNTNAP3, CFAP45, OSCP1, PLEKHS1, DNAAF1, AK8, SLC6A16, MYOCD, TACC2, ATP12A, PROM1, CAPS, TP53TG3, FAM169A, MNS1, ERLN, USP37, MORN3, CNKSR3, SRGAP3, SACK1E, SHROOM3, EPB41L4B, PRR29, TUBB8, CFAP161, SEC14L3, GRAMD1C, PFN2, C3orf52, SPATA17, SCGN, DNAI7, ANKUB1, PPM1B, DSP, SORD, LMNA, IFT38, DUSP14, CIMAP3, FOXQ1, GADD45G, MIA, INAVA, RNF152, CCDC160, GPR135, RAC3, CFAP90, C6, UST, CFAP100, ARHGAP32, TMEM8B, ZC2HC1C, MISP, S100A2, MTTP, NTRK3, MAP3K13, DNAH6, CAB39L, CNTNAP3B, MEAK7, BSPRY, MYLK3, CAPSL, SESN1, CRIP1, UBXN10, IQUB, IP6K2, CCDC191, KATNAL2, SHC4, CHGA, SPTBN5, GLI2, SPATA6L, DRC7, TMEM132C, DRC4, THSD4, USP53, PLAAT2, C1orf226, KRT7, TRIP13, OSBPL6, TENT5B, SLC44A2, FSD1L, SH2D6, IFT140, DRC10, BICDL2, RSPH9, DNAH3, WDR19, ACKR3, LRRC10B, FOXJ1, CCDC13, RADX, IZUMO4, ALOX15, VPS37B, SLC22A23, COL4A6, CIBAR2, DNAH7, PLEKHB1, LMOD1, SAXO4, PHOSPHO2, KLK11, CFAP96, WFDC6, TRPV6, CATIP, MORN1, VWA2, TOP6BL, IQCK, FAM216B, KPNA7, HYDIN, CDK20, DZANK1, TSC22D3, CYP27C1, KRT83, DNAAF8, B9D1, C14orf132, FAM161A, CCDC180, C19orf18, SLC51A, SLC44A3, DUSP18, STPG1, MROH9, CCAR2, NTF3, PPP1R42, ANKMY1, ZNF214, SPIRE1, C6orf132, SERPINB5, TUB, TEKT1, TEDC1, MYH7B, TJP3, DQX1, CNN1, ANKEF1, FIBIN, PALLD, DEUP1, DUSP16, STX19, REEP2, DES, NME9, NXF2, DYDC1, CLGN, HMGB3, DNAAF3, HS3ST1, ASB5, POU2AF3, SLC5A11, EFHC1, STXBP4, SLC23A1, EPN3, PPIL6, ODAD1, CFAP74, MPP2, GHRL, AK9, CACNA2D3, LRRC45, STK33, EFCAB6, IFT56, PYROXD2, BAIAP3, IYD, NHS, DSCAML1, PRRG4, CIMIP1, PIH1D2, TNFRSF21, HSD17B13, GRP, WDR31, IL22RA1, SLC37A1, CYP2J2, PSAPL1, OXGR1, CCDC170, TTC23L, BEST4, ZNF19, CFAP43, CFAP70, COL7A1, CFAP53, NEK11, C6orf118, TTLL9, RASSF10, TRIM29, SPACA9, DNALI1, RHOV, PROSER2, AXDND1, MAP1A, CFAP57, CEP126, TMEM61, SYTL1, KCNN3, DLEC1, EFNB3, PGM5, AKR1C1, LDLRAD1, ELL3, COL28A1, CDON, EFHC2, DNAAF6, KCNMA1, GJB3, CYP2A7, DNAI2, FABP6, CCDC39, AP1M2, TSPAN19, TRAF4, ABCC5, MYADM, CFAP61, CHST4, FAAH2, PRAG1, MAP3K9, MDH1B, GSTM2, CAPN13, MYCBPAP, RUVBL1, KLHDC9, AKAP9, ACCSL, VTCN1, MAFK, MYOC, APOBEC4, SPG7, RGS22, DNAH1, IGFBP3, LKAAEAR1, DYDC2, RPH3AL, APCDD1, BBOX1, GSDMB, CFAP20DC, TMPRSS6, CFAP141, KANK1, FBXL13, SIX4, KCTD1, CFAP77, ACTN2, DDX17, ALDH3B1, PRSS12, GPSM2, PLPP2, CACNB2, IFT46, SOX2, ADGRA1, ERF, IFT88, PLS1, MAK, VSTM2L, ATP1A2, TMPRSS2, FGFR1, C20orf96, RETREG1, PDZRN4, CIMIP2B, EFCAB7, LRRC18, CFAP300, WDR86, RFX2, PCDH11Y, OSBPL3, TTC29, SLITRK3, CCDC30, MAP3K19, DNAJA4, MRAP2, HS3ST6, NELL2, TMEM74B, FBP2, NME7, GSTA2, RHBDL2, LRRC46, DCDC1, CFAP299, LRWD1, DRC11, RIIAD1, LRP11, CCDC33, PGAP1, NRG2, CFAP44, USP54, SPRY2, CXXC4, PBX4, NACAD, DNAI3, CFAP95, C10orf95, FRMPD2, DNER, DYNLRB2, HSPB3, TMPRSS7, STC1, RND2, CFAP276, LNX2, DNAAF4, IFT80, AGBL2, CAPS2, SPA17, CCDC148, NEXN, C6orf141, GPT2, SBSPON, DNAAF11, RHPN2, PRRT2, NT5DC3, MTUS2, ANKFN1, SANBR, KIF23, ODAD4, SNTN, KIAA0319, TTC21A, CYP2F1, TTLL6, SNCAIP, FBXO15, ACTG2, CCDC138, CSPP1, FLACC1, DRC9, LRRC73, ERN2, CLMN, CSTPP1, CDHR3, LRRIQ1, WNT5B, FAM81B, CNTN3, NT5E, WFIKKN1, CFAP46, ARMC2, ITGB1BP2, CYP2B6, FGFR2, TSNAXIP1, VWA3B, CFAP126

Column: 10020_2019_135_MOESM3_ESM.xlsx-COPD-Unnamed_17
Caption: Disease-specific DEGs (i.e., 1907, 1770, and 18**3**)  Additional file 3. The list of all gene symbols in candidate disease-specific modules
Genes (233): EPB41L2, ELF1, ZNF789, NEBL, ZNF28, STK38, EHMT1, ZNF266, DTX3, COL4A3, ZNF682, C18orf54, ZNF404, RANBP17, ELAC2, LARP1B, CCDC121, ABHD2, ARHGEF2, ZNF302, TES, MAGI1, ANKAR, TRMT9B, CERK, KIF5C, KMT5B, CLK4, RANBP6, R3HCC1L, C6orf163, TAS2R10, LMO4, BSDC1, ENC1, SPIN3, XRN2, MEX3B, PTPRG, TMEM64, MFN2, SGIP1, CATSPERT, UBE2Z, L3MBTL4, KLHDC10, KLHL41, PARD6B, ZNF419, MID1, ZNF415, BMS1, HPS5, ZFP2, ZMYM3, MBNL2, OSBPL9, ZRANB2, LHFPL2, KAT6B, SNX13, MTERF2, ZNF396, TBCK, NUDT13, PRDM5, SPDL1, ZNF658, TMEM245, SAMD3, UNC119B, IFIH1, ZFTA, DAPK1, ZNF793, NKAPD1, TAX1BP3, AHNAK, ZNF782, ZNF776, PPP2R5A, BPTF, SLC40A1, TTLL7, GKAP1, SLC23A3, ZRSR2, VIP, GABBR1, CCNG2, CASP8, OLA1, MYO5C, MCU, ZNF420, UPF2, NBPF14, CACNA1D, CUX1, CNTLN, RRAGB, KANSL3, NSMCE3, CSAD, LRRFIP1, GGT7, RAI14, ZNF501, CEP135, RNF125, TACC1, ANKRD26, ZNF77, ZNF254, GYPE, KCTD18, TBCB, PRKD1, U2SURP, DPP9, PCDHA12, ZNF23, ZNF677, WDR91, ZNF239, IKBIP, LNX1, ADGRD1, TTC14, TBX4, PNPLA4, MICU3, ARL13B, KLKB1, IL6R, BRD10, PIN4, KMT2A, SLC9D1, PLXNA2, SCAI, ARAP2, DKK3, LDAH, PEX5, PAQR8, RBM15B, VEZT, SETD4, CEP95, PIK3R1, TADA1, N4BP2L1, SENP7, ATXN7L1, RBM41, SLC7A6, ATG16L1, ZNF559, ZNF75D, ZNF84, TMED6, ZNF512, ZNF823, ZNF337, RHOBTB3, CEP162, LIMCH1, SEMA3C, BTAF1, MFSD8, TOP1, RIC3, NAXD, TNKS2, ATR, ZNF441, ZNF300, FAM76B, H2BC21, TARBP1, TJP2, PCDHA11, ZCCHC14, DYNC1LI2, APC, UHRF2, SIRT5, ZNF148, ACVR1, MLLT10, ZNF285, ZNF711, ZFP62, TLE6, FAR1, FBH1, APH1A, FILIP1, RSRP1, PLAGL1, ABCC1, CCDC6, PPFIA1, ZNF57, DSN1, AGTR1, SEC16A, CTNNB1, ZNF623, MDN1, ADHFE1, PLGLB1, SGO2, GCNA, TCFL5, PITRM1, ZMAT1, FMNL2, ZNF136, RHOF, CHST14, ZNF181, ZNF112, RMND5A, KDM2B, RNF145, ZBTB6, LEPR, ERMAP, NINL, ZNF177, DSG2

Column: 10020_2019_135_MOESM3_ESM.xlsx-IPF-Unnamed_0
Caption: Disease-specific DEGs (i.e., 1907, 1770, and 18**3**)  Additional file 3. The list of all gene symbols in candidate disease-specific modules
Genes (113): DUSP2, CXCL1, RNF122, SLC2A3, FOS, NR4A3, ICAM1, WIPF1, CCL4, IL6, ARID5A, CCL3, CNST, KDM6B, ITGAX, PMAIP1, TNFRSF12A, RGS16, NKX3-1, CCL20, WHRN, MAFF, CXCL8, OSM, IL1B, SIK1, CNKSR3, MAP2K3, TRIB1, THBS1, SOCS2, NUP50, F3, SERPINE1, NR4A2, SH3BP4, RCAN1, MAT2A, IL4R, C11orf96, JUNB, NCOA7, SAT1, GADD45B, CXCL3, CCN1, ZC3H12A, SAMD4A, NFATC1, SOCS3, DUSP5, CHRNA10, C2CD4B, CCNL1, SLC25A25, DUSP1, KLF4, HOPX, RHOB, C5AR1, HBEGF, EGR3, PDE4B, ZFP36, CSF3, RGS1, IRAK2, FFAR3, C8A, KLF6, FOSB, NAMPT, IL13, PPP1R15A, ZBTB21, CSRNP1, CCL3L3, SLC2A14, TET2, MMP19, SERPINA1, ANKRD37, MXD1, BCL3, JUN, MAP3K8, SERTAD1, NFKBIZ, JMJD6, STK17B, PTGS2, BTG2, REL, CD69, PIM1, RPS27, DYRK3, CXCL2, ATF3, NR4A1, MCL1, PLK3, ZSWIM4, B3GNT5, JUND, SLC6A14, CLCF1, RGS2, STEAP4, EGR1, PIGA, BHLHE40, RND1
